Paper: PMC9499671
Gene lists read by software from the paper's tables and supplementary files (Rummagene). Names were converted to human gene symbols, whatever the organism studied; row order is not kept.

Column: ijms-23-10368.nxml--Gene_Name
Caption: alterations, detected by using a targeted panel of 523 cancer-related genes, are shown in **Table 1**  Mutational profile of wtGISTc as assessed by targeted sequencing. VAF: Variant Allele FrequencySPENLATS2JAK2PTEN/NOTCH1ARID1BPRKDCMYCNGNASPGRHIST3H3LRP1BCUL3MALT1NF2FGFR1MYCIRS1PDGFRBNOTCH4FGF2FAT1
Genes (22): ARID1B, CUL3, FAT1, FGF2, FGFR1, GNAS, H3-4, IRS1, JAK2, LATS2, LRP1B, MALT1, MYC, MYCN, NF2, NOTCH1, NOTCH4, PDGFRB, PGR, PRKDC, PTEN, SPEN
